Paper: PMC12860984 (part 2 of 2)
Source: Rummagene, which extracts columns of genes from supplementary tables. Genes are given as human symbols even where the study used another organism, and not in the table's order.

Column: mmc3.xlsx-TSB-C1_tcDNA_774-T_Genes
Genes (771): ABCF1 ABCF2 ABCF3 ABI3BP ACLY ACOT11 ACOX3 ACTA1 ADAMTS7 ADAMTSL4 ADAR ADNP ADSL AGAP1 AGAP3 AGO2 AGO3 AGRN AHNAK2 AK5 AKAP13 AKAP8L AKR7A2 ALKBH5 ALPK3 ANGPTL2 ANK2 ANK3 ANO8 AP1B1 AP2A2 AP2S1 API5 APOBEC3C ARHGAP21 ARHGAP23 ARHGAP39 ARHGEF10L ARHGEF17 ARHGEF40 ARHGEF6 ARPC5L ASCC1 ASCC2 ASCC3 ATAT1 ATXN2 ATXN2L AURKAIP1 AVEN B4GALT7 BAG3 BCKDK BCLAF1 BOP1 BUB3 BUD23 C11orf98 C19orf47 C8orf33 CAD CAMK2A CAMK2B CAMK2G CAMSAP1 CAMSAP2 CASC3 CASZ1 CAVIN1 CAVIN2 CAVIN4 CBLB CBX3 CCAR2 CCDC141 CCDC8 CCDC80 CCDC86 CCDC88A CCDC9 CCDC9B CCN1 CDC27 CDC42BPA CDC5L CDC73 CDK17 CDK18 CDK5RAP1 CDK9 CDKAL1 CDKN2AIP CEMIP CEP112 CEP170B CFAP20 CFAP410 CGGBP1 CHCHD1 CHD4 CHD8 CHPF CHST14 CHTOP CISD3 CLIP4 CMAS CNBP CNN3 CNOT12 COBL COL15A1 COL18A1 COL8A1 COLGALT1 CORO1C CORO6 CPEB2 CPEB4 CPSF6 CPSF7 CPZ CREBBP CRIP2 CRTC3 CRYZ CSNK1A1 CSNK1D CSNK1E CSNK1G1 CSNK2A1 CSNK2A2 CSRP3 CTIF CTU1 CXXC5 CYTH3 DAB2IP DAP3 DAPK3 DARS2 DBR1 DCAF7 DCLK2 DDX21 DDX3Y DDX47 DDX49 DDX50 DDX56 DECR2 DEK DENND2B DENND4B DGKZ DHX34 DHX36 DHX37 DHX38 DHX40 DHX57 DHX8 DHX9 DIDO1 DIMT1 DIP2C DLG1 DLG5 DMAP1 DNAJB11 DNAJB4 DNAJB5 DNAJC10 DOCK6 DRG1 DTNA DVL3 DYNLL1 DYRK1A DYRK2 ECSIT EDC3 EGR1 EHHADH EIF2S3 EIF3C EIF3D EIF3F EIF3K EIF3L EIF3M EIF4A1 EIF4A3 EIF4B EIF4E EIF4E2 EIF4ENIF1 EIF4G1 EIF4G3 EIF5B ELAVL2 EMG1 EML3 EP300 EPB42 ERBIN ERC1 ERCC2 ERCC3 ERCC5 ETV6 EXD2 EXOSC10 EXOSC4 EXOSC6 EXOSC8 F13A1 FAM120B FAM120C FARP2 FARS2 FBXO10 FBXW11 FERMT2 FGF2 FHL1 FHL2 FHL3 FHOD1 FHOD3 FIP1L1 FMNL3 FMR1 FN1 FN3KRP FOXK1 FPGS FRMD6 FTSJ1 FUS FXR1 FXR2 G6PD GALC GAR1 GARS1 GASK1B GCDH GDF15 GIGYF1 GIT1 GNL2 GNL3 GOLGA2 GRAMD1A GRB2 GREM1 GRN GRSF1 GRWD1 GTF2H1 GTF2H3 GTF2H4 GTF3C5 GTPBP1 GTPBP2 GTPBP4 GTPBP6 GULP1 H3-3A H4C1 HABP4 HDLBP HECW2 HEXIM2 HKDC1 HLTF HNRNPA1 HNRNPA2B1 HNRNPA3 HNRNPAB HNRNPC HNRNPDL HNRNPF HNRNPH1 HNRNPH2 HNRNPLL HNRNPUL1 HOOK2 HOOK3 HOXC8 HP1BP3 HSD17B10 HSD17B4 HSPB8 IBTK IGF2BP2 IGFBP5 IGFN1 IGHMBP2 IK IKBKB ILF2 ILF3 IMP3 IMPDH2 INPP5K IQSEC1 IRS1 IWS1 JUNB KANK1 KANK2 KARS1 KCNN3 KCTD12 KDM2A KDM4B KIAA1217 KIF13B KIF1B KIF1C KIF5B KLC1 KLC2 KLF12 KLF5 KLF6 KLHL21 KLHL41 KPNA3 KPNA6 KSR1 LACTB LAMB2 LAMC1 LANCL2 LARP4 LASP1 LEMD3 LENG8 LIG3 LLGL1 LRCH1 LRCH4 LRRC17 LSG1 LSM12 LSM14A LSM14B LSM4 LSM6 LTBP2 LTV1 LUC7L LUZP1 MACF1 MAP1A MAP1B MAP1S MAP2K3 MAP4K3 MAP4K4 MAP7D3 MAPKAP1 MAPRE1 MAPRE3 MARK3 MAST2 MAST3 MATR3 MAZ MCM5 MCM7 MEF2C METTL17 MFAP1 MFF MFHAS1 MIB2 MIOS MKRN2 MLIP MORC2 MRM1 MRM3 MRPL10 MRPL11 MRPL14 MRPL15 MRPL22 MRPL24 MRPL39 MRPL40 MRPL41 MRPL44 MRPL46 MRPL48 MRPL54 MRPL55 MRPL58 MRPL9 MRPS10 MRPS16 MRPS17 MRPS18B MRPS18C MRPS2 MRPS25 MRPS26 MRPS31 MRPS33 MRPS35 MRPS5 MRPS6 MRPS9 MSI2 MTCL1 MTCL2 MTHFD1 MTHFSD MTMR1 MTMR2 MTPAP MYCBP2 MYH1 MYO5A MYO7A MYO9A MYOM1 MYOM2 MYOZ2 NAP1L1 NAV1 NAV2 NAV3 NCBP1 NCBP3 NCOA5 NDE1 NDUFAF1 NEDD4L NEK1 NEURL4 NFIC NFIX NFX1 NIFK NME4 NOA1 NOB1 NONO NOP16 NPM1 NPNT NSRP1 NSUN4 NUB1 NUCLEOLIN NUDT21 NUFIP2 NUMB NUMBL NUP153 NXF1 NXT1 OAS3 OSBPL3 OSBPL9 P4HA2 PABPC1 PABPN1 PACS2 PARD3 PARP4 PARP9 PATL1 PCBP1 PCBP2 PCF11 PCM1 PCMT1 PDLIM5 PDLIM7 PDZRN3 PECR PELO PFKFB2 PHC2 PHKA1 PHKB PHKG1 PHLDB1 PHLDB2 PIK3C2B PIP5K1A PITPNM1 PITPNM2 PITX2 PKN1 PLAT PLEKHA1 PLEKHA4 PLEKHA5 PLEKHO1 PLRG1 PNKP PNO1 POGZ POLD1 POLM POLR2A POLR2B POLR2C POLR2E POLRMT POP7 PPFIA1 PPFIA4 PPFIBP2 PPIL1 PPIL4 PPP1CA PPP1R10 PPP2R1A PPP2R2A PPP2R3B PRKAA1 PRKACA PRKD1 PRKD2 PRMT1 PRMT3 PRNP PRORP PRPF31 PRPF4 PRPF8 PRPSAP1 PRR5 PRRC2A PRRC2B PRRC2C PRRX1 PSMD6 PTBP3 PTCD3 PTPN14 PTPN21 PTRH1 PYCR1 R3HCC1 R3HDM4 RAB11FIP5 RAD50 RAE1 RALY RAMAC RASAL2 RAVER1 RB1 RBFOX1 RBM10 RBM15 RBM22 RBM27 RBM33 RBM42 RBM5 RBM6 RBMX RCC1L RDH13 RFC3 RFC4 RIOK2 RIOX1 RNMT ROCK2 RPA3 RPL15 RPL18 RPL18A RPL22L1 RPL23A RPL26L1 RPL29 RPL3 RPL31 RPL36AL RPL4 RPL5 RPL7A RPL7L1 RPL8 RPLP2 RPP25L RPS2 RPS21 RPS27L RPS28 RPS7 RPS8 RPSA RPTOR RPUSD3 RTRAF RUNX1 RUVBL2 SACK1E SAFB SAFB2 SAMD4A SAMD4B SARS2 SBF2 SCAF4 SCAF8 SCAPER SEC13 SEC16A SEH1L SEMA3C SF1 SF3B2 SFPQ SH3BP4 SH3PXD2A SIPA1 SLAIN2 SMAD3 SMARCA5 SMARCAL1 SMG6 SMU1 SMYD3 SNRNP200 SNRNP70 SNRPA SNRPB SNRPD2 SNTB2 SNW1 SNX27 SPATS2 SPATS2L SPIRE1 SRBD1 SRPK3 SRRT SRSF1 SRSF2 SRSF6 SRSF9 SSBP1 STAC3 STAU1 STAU2 STEEP1 STIM2 STRBP STRIP2 STX5 STYXL2 SUB1 SUPT4H1 SUPT5H SYDE1 TAF15 TAMALIN TANC1 TANC2 TAOK1 TAOK2 TBC1D1 TBC1D17 TBC1D4 TCAF1 TCF25 TDRD3 TEFM TEP1 TFB1M TGFB2 TGFBI TGM2 THRAP3 TIGD4 TIMP3 TJP2 TMCC1 TMCC2 TNK2 TNNI1 TNRC6B TOP2B TOP3B TOX4 TP53RK TRA2A TRA2B TRAF4 TREX1 TRIM25 TRIM28 TRIM3 TRIM56 TRIOBP TRIP12 TRIP4 TRMT1L TRMT2A TRPT1 TSLIG2 TSR1 TSR3 TUT7 TYW3 U2AF1 U2AF2 UBA52 UBAP2L UBASH3B UBTF UHRF1 UHRF2 UPF1 UPF2 UPF3B UQCC1 USP10 VASP VCAN VPS39 VPS4A VWA8 WDR12 WDR37 WDR47 WDR6 WDR82 XRCC1 XRN1 YARS1 YBX3 YLPM1 YTHDC1 YTHDF2 YY1 ZBTB43 ZBTB47 ZC2HC1A ZC3H15 ZC3H7A ZC3H7B ZC3HAV1 ZEB2 ZFP36L1 ZFP91 ZFR ZNF24 ZNF346 ZNF384 ZNF579 ZNF598 ZNF622 ZNF629 ZNF638 ZNF706 ZNF787 ZNFX1

Column: mmc3.xlsx-tcDNA_PS_specific_572-T_Genes
Genes (570): ABCF1 ABCF2 ABI3BP ACTA1 ADAMTS7 ADNP AGAP1 AGAP3 AGO2 AGO3 AGRN AHNAK2 AK5 AKAP13 AKAP8L ALKBH5 ALPK3 ANGPTL2 ANK3 AP2S1 ARHGAP23 ARHGEF10L ARHGEF17 ARHGEF40 ARHGEF6 ASCC1 ASCC2 ASCC3 ATAT1 ATXN2 ATXN2L AURKAIP1 AVEN B4GALT7 BAG3 BCKDK BCLAF1 BUB3 BUD23 C11orf98 C19orf47 C8orf33 CAD CAMK2B CAMK2G CAMSAP1 CAMSAP2 CASC3 CASZ1 CAVIN1 CAVIN2 CAVIN4 CBX3 CCAR2 CCDC8 CCDC80 CCDC88A CCDC9 CCDC9B CCN1 CDC42BPA CDC5L CDC73 CDK17 CDK18 CDK9 CDKN2AIP CEMIP CEP170B CFAP20 CFAP410 CHCHD1 CHD8 CHPF CHTOP CLIP4 CMAS CNBP CNOT12 COBL COL18A1 COLGALT1 CORO6 CPEB2 CPEB4 CPSF6 CPSF7 CREBBP CRIP2 CSNK1A1 CSNK1D CSNK1E CSRP3 CTU1 CYTH3 DAP3 DAPK3 DBR1 DCAF7 DCLK2 DDX3Y DDX47 DDX49 DDX56 DECR2 DEK DGKZ DHX34 DHX36 DHX37 DHX38 DHX40 DHX57 DHX8 DHX9 DIDO1 DIMT1 DIP2C DLG1 DLG5 DMAP1 DNAJB4 DNAJB5 DOCK6 DRG1 DTNA DVL3 DYRK1A ECSIT EDC3 EHHADH EIF2S3 EIF3C EIF3D EIF3F EIF3K EIF3L EIF3M EIF4A1 EIF4A3 EIF4B EIF4E EIF4E2 EIF4ENIF1 EIF4G1 EIF4G3 EIF5B ELAVL2 EML3 EPB42 ERC1 ERCC3 EXOSC10 F13A1 FAM120B FAM120C FARP2 FBXO10 FBXW11 FERMT2 FGF2 FHL1 FHL3 FHOD1 FHOD3 FIP1L1 FMNL3 FMR1 FN1 FOXK1 FTSJ1 FUS FXR1 FXR2 GAR1 GARS1 GDF15 GIGYF1 GIT1 GNL3 GOLGA2 GRAMD1A GRN GRSF1 GTF2H1 GTF2H3 GTF2H4 GTPBP1 GTPBP4 GTPBP6 H3-3A H4C1 HABP4 HDLBP HLTF HNRNPA1 HNRNPA2B1 HNRNPA3 HNRNPAB HNRNPC HNRNPDL HNRNPF HNRNPH1 HNRNPH2 HNRNPLL HNRNPUL1 HOOK2 HSD17B4 HSPB8 IBTK IGF2BP2 IGFBP5 IGFN1 IK ILF2 ILF3 IMP3 INPP5K IQSEC1 IRS1 IWS1 JUNB KANK1 KANK2 KARS1 KCTD12 KDM2A KIF13B KIF1B KIF1C KIF5B KLC1 KLC2 KLF12 KLHL21 KLHL41 KPNA3 KPNA6 KSR1 LACTB LAMB2 LAMC1 LARP4 LEMD3 LENG8 LIG3 LLGL1 LRCH1 LRRC17 LSG1 LSM12 LSM14A LSM14B LSM4 LSM6 LTBP2 LTV1 LUC7L LUZP1 MACF1 MAP1A MAP1B MAP1S MAP4K3 MAP4K4 MAP7D3 MAPKAP1 MAPRE1 MAPRE3 MARK3 MAST2 MATR3 MCM5 MEF2C METTL17 MFAP1 MIB2 MIOS MLIP MORC2 MRM1 MRM3 MRPL10 MRPL11 MRPL14 MRPL15 MRPL22 MRPL24 MRPL39 MRPL40 MRPL41 MRPL44 MRPL46 MRPL48 MRPL55 MRPL58 MRPL9 MRPS10 MRPS16 MRPS17 MRPS18B MRPS2 MRPS25 MRPS26 MRPS31 MRPS33 MRPS35 MRPS5 MRPS6 MRPS9 MSI2 MTCL1 MTCL2 MTHFSD MTMR1 MTMR2 MTPAP MYCBP2 MYO5A MYO9A MYOM1 MYOM2 NAP1L1 NAV1 NAV3 NCBP1 NCBP3 NCOA5 NDE1 NDUFAF1 NEK1 NFIC NFIX NFX1 NME4 NOA1 NOB1 NONO NOP16 NPM1 NPNT NUCLEOLIN NUDT21 NUFIP2 NUMB NUMBL NUP153 NXF1 NXT1 OSBPL3 PABPC1 PABPN1 PACS2 PARD3 PARP4 PATL1 PCBP1 PCBP2 PCF11 PCM1 PDLIM5 PDLIM7 PDZRN3 PECR PELO PFKFB2 PHKB PHLDB1 PHLDB2 PIP5K1A PITX2 PLAT PLEKHA4 PLEKHA5 PLRG1 PNO1 POLR2A POLR2B POLR2C POP7 PPFIA1 PPFIA4 PPFIBP2 PPIL1 PPIL4 PPP1CA PPP2R1A PPP2R2A PPP2R3B PRKACA PRKD1 PRMT1 PRMT3 PRNP PRPF31 PRRC2A PRRC2B PRRC2C PRRX1 PTCD3 PTPN14 PTPN21 PTRH1 PYCR1 RAB11FIP5 RAE1 RALY RAMAC RASAL2 RB1 RBFOX1 RBM10 RBM15 RBM27 RBM33 RBM6 RBMX RCC1L RDH13 RFC3 RFC4 RIOK2 RIOX1 RNMT RPL15 RPL18 RPL18A RPL23A RPL29 RPL3 RPL31 RPL36AL RPL4 RPL5 RPL7A RPL7L1 RPL8 RPP25L RPS2 RPS21 RPS28 RPS7 RPS8 RPUSD3 RTRAF RUNX1 RUVBL2 SAFB SAFB2 SAMD4A SARS2 SBF2 SCAF4 SEC16A SEH1L SEMA3C SF1 SF3B2 SFPQ SH3BP4 SH3PXD2A SIPA1 SLAIN2 SMAD3 SMARCAL1 SMG6 SMU1 SNRNP200 SNRNP70 SNRPA SNRPB SNRPD2 SNTB2 SNW1 SNX27 SPATS2 SPATS2L SPIRE1 SRBD1 SRPK3 SRSF1 SRSF2 SRSF6 SSBP1 STAC3 STAU1 STAU2 STEEP1 STRBP STRIP2 SUB1 SUPT5H SYDE1 TAF15 TAMALIN TANC2 TAOK1 TAOK2 TBC1D1 TBC1D17 TBC1D4 TCF25 TDRD3 TEFM TEP1 TFB1M TGFB2 TGM2 THRAP3 TIGD4 TIMP3 TJP2 TMCC1 TMCC2 TNNI1 TNRC6B TOP2B TOP3B TOX4 TRA2B TRAF4 TRIM25 TRIM28 TRIM3 TRIM56 TRIP12 TRIP4 TRMT1L TRMT2A TRPT1 TSR1 TSR3 TUT7 U2AF1 U2AF2 UBAP2L UBTF UHRF1 UHRF2 UPF1 UPF2 UPF3B USP10 VCAN WDR12 WDR37 WDR6 XRCC1 XRN1 YBX3 YLPM1 YTHDC1 YTHDF2 YY1 ZBTB47 ZC2HC1A ZC3H15 ZC3HAV1 ZEB2 ZFP36L1 ZFP91 ZFR ZNF24 ZNF579 ZNF598 ZNF622 ZNF629 ZNF638 ZNF787 ZNFX1

Column: mmc3.xlsx-SSOEx51_specific_51-T_Genes
Genes (51): ACAD11 ACTR1A AKAP7 AMBRA1 APTX BAG1 CCDC93 CEP290 CHMP4B CMTR2 COL1A2 DRG2 DUS3L ELOB ERAL1 EXOG GNA13 IGF2BP3 KAT7 KPNA4 LAMA2 LSM2 MRPL1 MRPL2 MRPL20 MRPL28 MRPL3 MRPL30 MRPL34 MRPL43 MRPS30 NDUFAF2 NPLOC4 POTEI PPP1R12C PSMA4 PSMB7 PWP1 RBMS2 RBMS3 REPIN1 RFC2 RPL3L RPS19BP1 SNRPC TBCA TLL2 UFD1 UTP3 WDR11 WWP2

Column: mmc3.xlsx-TSB-T3_specific_135-T_Genes
Genes (135): ACTN1 ACTN2 ADAMTS2 AK3 ALDH7A1 ALKBH2 ATF7 BAIAP2 C11orf68 C1orf174 C2CD3 CAPG CCDC124 CCT5 CDC37 COL1A1 CUL5 DCAF13 DHX16 DKC1 DPYSL2 DVL1 EEFSEC EIF4H EIF6 EPB41L5 EXOSC1 EXOSC7 FASN FLNC FOXO1 FRMD4A GAN GET3 GPS1 GTPBP10 H1-4 HBS1L HIVEP2 HSPA9 HSPH1 IDE IMP4 KIAA1549 KIF7 KLC4 KRT8 LARP1B LENG9 LLPH LONP2 LSS MACO1 MBNL2 METTL3 MIB1 MICAL2 MPHOSPH10 MRE11 MYO10 NAGK NAP1L4 NAPA NDEL1 NELFA NELFE OBSCN OLA1 OSBPL10 OSTM1 OTUB1 PARS2 PDIA6 PJA2 POLG POLR2H PRDX4 PRKAB2 PRKAR1A PROB1 PRPS1 PRSS23 PRSS3 PSMA2 PSMA5 PSMB3 PSMD1 PSMD11 PSMD7 PSME2 RAB11FIP2 RALGAPA1 RALGAPB RBM12B RCC2 REXO1 RNPS1 RPAP2 RPL38 RPP38 RUVBL1 SDHB SEC23A SEPTIN9 SKIC2 SLK SLTM SLX9 SPTAN1 SPTY2D1 SRP14 SRP9 STRN4 TLN1 TNC TPM1 TPM2 TPRN TRMT61B TROAP TRUB2 TUSC3 TXLNB TXNDC5 UAP1L1 UBA1 UGGT1 VPS26A WBP11 WDR25 WDR26 YWHAQ ZBTB10 ZC3H4 ZGPAT

Column: mmc3.xlsx-TSB-C1_specific_77-T_Genes
Genes (77): ACOT11 ACOX3 ADAMTSL4 ADAR ANO8 AP2A2 ARHGAP21 ARHGAP39 CAMK2A CBLB CDC27 CDKAL1 CGGBP1 CHST14 COL15A1 CRTC3 CRYZ CSNK2A2 DAB2IP DARS2 DDX21 EP300 ERCC2 ETV6 FARS2 FN3KRP FPGS GASK1B GCDH GTF3C5 GULP1 HEXIM2 HKDC1 HSD17B10 IKBKB KLF6 LASP1 MAP2K3 MFF MFHAS1 MRPS18C MTHFD1 MYO7A NEDD4L NEURL4 NSRP1 OAS3 OSBPL9 PARP9 PIK3C2B PITPNM1 PITPNM2 POGZ POLM POLRMT PRPSAP1 PRR5 PTBP3 R3HCC1 R3HDM4 RAVER1 RPA3 RPL26L1 SAMD4B SMYD3 SUPT4H1 TCAF1 TNK2 TP53RK TYW3 UBA52 UQCC1 VASP VPS39 VPS4A WDR47 ZNF706

Column: mmc4.xlsx-PS-ASOS_pantherGeneList-STAU2
Genes (295): ABCF1 ABCF2 ABI3BP AGAP3 AGO2 AHNAK2 AKAP13 ALKBH5 ALPK3 AP2S1 ARHGAP23 ARHGEF17 ARHGEF40 ASCC1 ASCC2 ASCC3 ATXN2 ATXN2L AURKAIP1 BAG1 BAG3 BCKDK BCLAF1 BUB3 BUD23 C11orf98 CAMK2G CAVIN1 CAVIN4 CCDC8 CCDC88A CCDC9 CCDC9B CCN1 CDKN2AIP CEMIP CEP170B CFAP20 CHTOP CMAS CNOT12 COBL COL18A1 CPSF6 CPSF7 CSNK1A1 CSNK1E DAP3 DAPK3 DDX3Y DDX47 DDX56 DECR2 DGKZ DHX36 DHX8 DHX9 DIDO1 DIMT1 DNAJB11 DRG1 DVL3 EIF3C EIF3D EIF3L EIF3M EIF4A3 EIF4G1 EIF5B ELAVL2 ERC1 ERCC3 FAM120C FBXO10 FHOD3 FIP1L1 FMR1 FUS FXR1 FXR2 GAR1 GNL3 GOLGA2 GRN GRSF1 GTPBP1 GTPBP4 GTPBP6 HABP4 HDLBP HNRNPA1 HNRNPA2B1 HNRNPA3 HNRNPAB HNRNPC HNRNPDL HNRNPF HNRNPH1 HNRNPH2 IGF2BP2 IGFBP5 IK ILF2 ILF3 IMP3 IWS1 KANK1 KANK2 KIF13B KIF1B KIF1C KPNA3 LAMB2 LARP4 LLGL1 LRRC17 LSG1 LSM12 LSM14A LSM14B LTV1 LUC7L LUZP1 MAP1A MAP4K4 MARK3 MAST2 MATR3 MAZ MCM5 MFAP1 MIOS MORC2 MRM3 MRPL10 MRPL11 MRPL14 MRPL22 MRPL39 MRPL46 MRPL48 MRPL55 MRPS18B MRPS2 MRPS26 MRPS31 MRPS9 MTCL1 MTMR1 MTMR2 MTPAP MYCBP2 MYOM1 NAV3 NCBP1 NCBP3 NCOA5 NEK1 NFIC NFIX NFX1 NOA1 NOB1 NONO NOP16 NPM1 NPNT NUCLEOLIN NUDT21 NUFIP2 NUMBL NXF1 NXT1 OSBPL3 PABPC1 PABPN1 PARD3 PCBP1 PDE6D PDZRN3 PIP5K1A PITX2 PLAT POLR2B PPFIA1 PPFIA4 PPFIBP2 PPIL1 PPIL4 PPP2R3B PRKACA PRPF31 PRRC2A PRRC2B PRRC2C PTCD3 PTPN21 PUF60 RAB11FIP5 RBFOX1 RBM15 RBM27 RBM6 RBMX RIOK2 RIOX1 RNMT RPL15 RPL18 RPL18A RPL23A RPL29 RPL3 RPL31 RPL36AL RPL4 RPL7A RPL8 RPP25L RPS2 RPS7 RPS8 RPUSD4 RTRAF RUVBL2 SAMD4A SCAF4 SEMA3C SF1 SF3B2 SFPQ SH3PXD2A SLAIN2 SMAD3 SMG6 SMU1 SNRNP70 SNRPA SNRPB SNRPD2 SNRPE SNRPF SNW1 SPATS2 SPATS2L SPIRE1 SRPK2 SRPK3 SRSF1 SRSF2 STAC3 STAU1 STRBP SYDE1 TAF15 TAMALIN TAOK1 TAOK2 TBC1D1 TCF25 TDRD3 THRAP3 TIMP3 TJP2 TOP2B TOP3B TRA2B TRIM3 TRIM56 TRIP12 TRIP4 TRMT1L TRMT2A TRPT1 TSR1 U2AF1 U2AF2 UBAP2L UBASH3B UBTF UPF1 USP10 VCAN WDR12 WDR6 XRN1 YBX3 YTHDC1 YTHDF2 ZC2HC1A ZC3H15 ZC3HAV1 ZEB2 ZFP91 ZNF787
